Paper: PMC11536123
Gene lists read by software from the paper's tables and supplementary files (Rummagene). Names were converted to human gene symbols, whatever the organism studied; row order is not kept.

Column: pnas.2408071121.sapp.pdf-3-Unnamed_0
Genes (5): CCPG1, RETREG1, RTN3, SEC62, TEX264
